Paper: PMC11845573
Source: Rummagene, which extracts columns of genes from supplementary tables. Genes are given as human symbols even where the study used another organism, and not in the table's order.

Column: 41698_2025_Article_826.nxml-Table_1-Gene
Genes (8): CIITA, EPHB1, EZH2, FANCA, MCL1, PCLO, RELN, SYNE1
